Source: Rummagene, which extracts columns of genes from supplementary tables. Genes are given as human symbols even where the study used another organism, and not in the table's order.

Genes (794): P2RY14, SPECC1, APOL2, HM13, GPATCH11, NDUFB6, SLC40A1, TXLNG, NBEAL1, CALHM6, ENC1, CAVIN3, WWTR1, CMKLR1, GUF1, MLF1, CLEC7A, DPP4, GBP1, H1-2, GASK1B, VTI1A, ARL8A, LYN, DSTN, IDS, EXOSC2, RPUSD3, HILPDA, SLC4A7, RPL28, TOMM70, PECAM1, HIBADH, VIM, PHF19, SEPTIN6, TSPAN3, NRP1, CCL2, YARS1, APOBEC3H, SIPA1L1, RAB42, PMFBP1, TRMT112, BAX, MORC3, INTS13, PLAAT4, EPSTI1, CLIC2, CALR, PKN2, SAR1B, IRAG2, FTH1, CD93, NDUFS5, DZIP3, GLIPR2, MARCHF1, CTBP2, STK17A, SACM1L, CD1C, HMGN5, FBXO8, UQCC1, ABAT, HSPA8, RRAGB, FYB1, USP53, CXCL1, ADAM28, PPA2, BDP1, NAGK, ZNF365, IDH1, DNPEP, RGS2, CYB561A3, STRAP, RNASE6, UBE2G1, APIP, SERPINB9, FAM204A, C19orf38, MDM2, ADAM17, CHRNB1, BKGD, TNIP1, C8B, RBMS1, DNAJB2, TRPV2, RIMOC1, ITGA4, CEACAM21, SLC5A3, HENMT1, SGTB, TBPL1, SLAMF8, CD151, GNPDA1, CTSH, FAR2, ICAM1, SNAP23, ZFAND6, NT5C3B, STAMBPL1, MPP1, CD46, PGGT1B, OXCT1, TNFSF8, CTSZ, GTF2E1, SUCLA2, OLR1, RASGRP3, RGL1, NINJ1, MPZL2, TAP1, PEF1, TTLL5, TIFA, ITPA, TRA2B, CTSA, FOS, AAR2, IDH2, OAZ1, CSTA, GIMAP7, CCL3L3, IFT88, AOAH, PAM, ANKRD22, ENPP2, ZNF622, CLEC9A, MTMR11, PLXNC1, NPL, CD48, RBFA, RETN, RHOH, UBC, AZI2, ZFP36, SKIL, ANXA2, MYO6, KIAA0930, ARHGAP4, CHEK1, VAV3, VAMP5, VPS45, TYMP, FN1, GNAS, PAFAH1B2, PPARA, HPGD, TBC1D23, FCHSD2, CEP44, ITGB2, TTC8, TRAFD1, RUNDC1, DCP2, PIM1, TAGAP, MGST1, ARMH1, RPS6KA3, PLEKHF2, TMEM126A, ZMAT3, TCF7L2, TNFSF10, HLA-A, RCN1, LRRK2, NUMA1, KAT8, MIS18BP1, AP1S2, FOLR2, SH3KBP1, NKIRAS2, CD84, GALNT12, PPARG, VCAM1, FFAR2, NT5C3A, CORO1A, MARCKS, LILRB5, IFNG, ACOT2, TRPC6, PRCP, LBH, SELENOT, DNAJB11, ATP10A, WARS1, RNF130, TRIQK, SNRNP70, ANAPC7, PRDX5, KYAT3, CCDC170, RBM22, NLN, ACER3, EMC10, ARL4C, TMLHE, IER2, LY9, SORT1, CCL3, NOP58, TNF, RNF149, AGO3, EEF1G, INPP5D, IQCB1, CTNNAL1, FKBP1A, NET1, BNIP3, ANXA6, GMPPB, RIPK2, NFXL1, ENTPD1, DNPH1, CASP4, HECA, JUNB, PAK1, DTYMK, LPCAT2, TMED5, MT-ND6, MADD, ZBTB37, INPP4B, CD274, CES1, APOBEC3A, GNB4, TNFRSF1B, MYL6, PARP4, GALM, HPS1, LTA4H, NCAPD2, HLA-DMB, HTRA4, CD38, ARHGEF7, SRRM2, SLC2A3, TMEM14A, PPP5C, CSF3R, DECR1, WDR48, ZUP1, TNNI2, HLA-E, GLDN, FOLR3, RAB37, UNK, GARRE1, UBD, PEPD, CD52, CD72, ARHGAP45, PLA2G7, PRKAR1A, DNAJB1, TLCD2, CXCL11, SCAMP1, FGL2, NUP160, PPM1A, DRAM1, CFAP68, S1PR4, CAT, SLC46A1, SETDB2, KDM7A, SCARB1, RAB39A, SELENOP, DCTN6, TET3, IL6R, SEPTIN11, CASP8, CAPZB, PTK2B, CCL24, CNOT7, HDDC2, BPNT2, RTN1, HLA-DQB1, DAP, SRP9, ALDH2, PHACTR4, PAIP1, PLAU, GLOD4, TMEM106A, RALGAPB, MS4A7, TNFAIP6, ASTE1, GYPC, NUP210, GLRX, LAP3, ARL5B, VSIG4, XCL1, PRKCE, TSPYL2, PPP3CA, FDFT1, SGK1, ZZZ3, SCP2, SEC14L1, NSUN2, PRAG1, TMT1A, LCP2, NDUFA5, RASSF4, AGPAT2, CNDP2, GTPBP10, EIF1AY, MYL12B, CIRBP, BANK1, CTDSP2, TANC2, CD9, MAP3K11, CLU, TMEM156, UCP2, HIF1A, ZCCHC17, SERINC3, WASHC3, EPHX1, NMB, CYRIB, ANXA1, GPR183, SOD2, RAP2B, GCHFR, ANTKMT, PDSS2, SLC16A1, ATP8B4, HPSE, TTYH3, RB1, MRPL42, NSUN5, DHCR24, SIGLEC10, HLA-DPB1, HAGH, EYA3, REEP3, PAQR5, PSMA6, CHIC2, PLEKHO1, NAA15, S100A6, OSM, ADO, CAMP, SRP54, COG3, CD200R1, TPD52L2, DDX3Y, ASCC3, IRF2, PLEK, SRPK1, SNX2, BLOC1S4, PTPMT1, PHACTR2, PDLIM1, SEC11A, APOBEC3C, GADD45B, SEMA4D, MZT2A, FGD6, MRPL48, BASP1, P2RY1, GINS2, TIMMDC1, UTP18, RASSF3, DTNA, YTHDC2, CXCL16, MS4A6A, GLRX2, PLXND1, IGFLR1, SPA17, CRIP2, GPR85, FBXO48, RFLNB, ACTL6A, UBE2E1, MSMO1, CCL13, PEX26, RPS4Y1, UBR1, MTHFD2, CD300A, BCAP29, CGAS, NABP1, SGMS2, PDIA4, GSTO1, CRLS1, CALCOCO1, LGMN, PSAP, ZBED1, CCDC77, HAGHL, CHIT1, TMEM176A, DMTF1, MRPL14, ATXN3, CDKN1A, ALOX5, ZFAND2B, MPEG1, GNPTAB, S100A4, PGK1, PSME2, ZFP36L1, LGALS3, TIMP2, CD6, PRPF3, SLC26A11, MMP14, EPB41L1, IRF1, CTSK, ITPR2, HADHB, CHI3L1, CSK, BACE1, FERRY3, NCOR2, TLR1, PDIA6, PHKG2, COL8A2, ABCA1, SMPDL3A, MGST3, IGSF6, TCN2, TPD52L1, C1orf54, SH3GLB1, TLK1, CCR2, FADD, PLK2, PDCD1LG2, A2M, GZMH, DHX8, LRP10, P2RY13, SNX8, NR4A2, PLA2G4A, VPS53, TCP11L1, ERGIC1, DHRS9, NCEH1, DOCK10, ARHGAP12, RGCC, PLD3, CCR5, ST6GALNAC6, POLR2K, AMDHD2, CFH, BATF, ATF3, RAB20, GIMAP4, LSP1, IL32, EIF3D, ADTRP, WDR75, GM2A, IQSEC2, TBC1D2B, ABHD15, H2AZ1, GPD1, TXLNA, TDO2, LGALS2, MGAT4A, SDF2L1, PRDM1, NR1H3, CNIH4, IFNAR2, H1-3, APAF1, BTAF1, CDK9, IL2RA, ADA, SLC27A3, MYADM, GBP5, ARHGAP10, GPAT3, CD4, ITPK1, TRIM26, SPATA13, SWAP70, ME1, F5, PYGB, TLR2, FNIP2, ACAD9, DDX3X, DDAH2, FPGT, RNF141, TMEM38B, KLHL20, SMYD2, HES2, MAX, CUL1, STAP1, ZNF518A, BRD2, DDB2, CSF1, ARHGAP25, CNN2, AGAP2, COPS8, DENR, CD180, OTULINL, PLBD1, PFKFB3, ST6GAL1, PALB2, TMEM126B, SURF2, RARRES1, MEGF9, LPAR6, FXYD5, TNS3, GBP4, STAT1, SLC8A1, MEF2C, H2AC20, CYP51A1, ZFYVE21, APOL3, GIMAP8, HLA-DOA, UBE2D4, HLA-DQA2, LRRFIP1, TCF4, TSPAN4, PSENEN, NFKBIE, SELENOF, ELOVL5, ATG4C, PSMB9, BAZ2B, PMAIP1, RHBDD1, SLC9A9, RNASET2, BTG2, PRKX, RDH14, F13A1, SLC11A1, CREG1, ADAM19, ST3GAL5, TMEM138, CTNNB1, FOSB, G0S2, GPR155, GLMP, DUSP2, KDM4A, DENND5A, EP300, HEBP2, COX17, PDE4B, MPC2, LMNB1, LTB, USP9Y, TEX10, CLEC10A, SDC3, ENTPD5, TMEM59, BLNK, CD69, VMP1, SCOC, CAPZA2, LDHB, ENY2, ATP1B1, IDO1, FAM89A, MCEMP1, NAT1, TMEM176B, NAAA, BHLHE41, EIF2S1, WWP1, SOAT1, ECHDC1, NFATC2, ANP32A, LCMT1, ZNF138, MLLT3, CEBPB, ERBIN, ATF5, HNRNPF, VPS4B, MED21, PSTPIP2, ATPSCKMT, CD14, RPS6KA1, CCL4, BLVRB, MFSD6, SPOCK2, IRAK3, MRPL1, SLAMF7, PEX19, CSF1R, SMC6, MACC1, ALOX5AP, TMC6, ANKIB1, TAGLN2, BLCAP, PLTP, TMEM181, CDC42SE2, RTN4, DLD, PINK1, ACE, TRAF3, HNRNPA1L3, FHL1, LDHA, AIM2, CRLF3, UBE2D1, IDE, CIMAP1B, MARCHF8, MISO1, LILRB2, TMBIM1, STAT2, IRS2, S100A13, MS4A1, TEX2, C1orf21, TRAF3IP3, IFNLR1, IFITM2, MREG, TRIB2, ZDHHC2, GPR82, ZCCHC24, IFNAR1, BEST1, COPG1, RGS10, HSPA5, IKZF2, RASSF2, HNRNPA3, PPIF, VWA8, XBP1, SLC1A3, PLCB2, ZNF267, SLAMF6, ROCK1, TOR3A, NOTCH2, ALDH1A1, SH3BGRL, NEIL2, ZCCHC4, GPNMB, PSMA1, GIMAP1, ITPR1, DORIP1, SLC2A8
Column: Table5.xlsx-monocytes_macrophages_DESeq2-DESeq2_of_major_celltypes_in_bronchoalveolar_lavage_fluid

Genes (385): GPR82, SCGB1A1, AKTIP, ZNF266, ODF2, CPLANE1, PALLD, ASAP1, FAM3B, PPP3CA, IFI6, CCDC102B, C3orf38, ATP1B3, ATP13A3, HERC6, SSBP3, IFI44, AKAP11, PNPT1, CD84, OAS1, MRPL19, FAM3C, WDR48, FRMD4B, ARPC5L, RIGI, CPD, CMPK2, HERC5, TPSAB1, FGFR1, DHX57, ZNF75A, OAS2, CXCL10, XRN1, HNRNPK, C1orf122, MVB12A, MBNL2, NUDCD3, HBA2, PTPN2, PET100, FADS2, GZMA, TLR5, SSPN, SAMD3, SLC3A2, MX2, PARP1, TZMP1, APOBEC3G, MKNK1, RPS25, SLAMF6, SMC1A, CHMP4C, SREBF2, SKAP1, EGR2, PPBP, AK2, DEPDC1, LAPTM5, ABI3, COL6A1, NEXN, MSMB, RAB8A, SHLD2, CTSK, IFI27, C12orf75, GZMK, KLHDC8B, PTPN13, IFIT2, S100A10, DZIP3, FARP1, RAB42, RPL17, RASSF4, USP18, RBP4, EPSTI1, DMPK, CEP95, FASLG, C21orf91, TRIM14, GNG11, GNGT2, DNMT1, NET1, ALG5, PRF1, SYS1, PPWD1, LYRM2, KLRD1, COPB1, ADPRS, CCR2, DUSP16, TENT5C, PLTP, SLC12A6, TLR7, ABCC3, APP, MCUR1, ZFP30, RPL26, PTPRC, MT-ND1, SH2D1A, RSAD2, CTLA4, IFITM3, CD8A, TIGIT, TNPO1, PARP9, DPM3, RBM17, IRF7, CCL8, C8B, SNX3, PINK1, SNX5, ELL2, RELT, ALCAM, PPP2R2B, NSD1, TNFRSF9, RPS6KC1, CCL17, MVD, EOMES, AKR1C1, CHI3L1, ST7L, ECD, NKG7, TTN, MCRIP2, OCIAD2, ATR, DUSP4, TBL1XR1, FDPS, TMEM248, CEBPB, MFSD6, DHRS7, MSRA, CCL24, MSMO1, S100B, PHB2, TOX, PPM1N, MRPS10, IL3RA, MMAB, FASTKD2, RASGRP1, EIF1AY, CDK6, MMP9, G0S2, ARHGAP18, INSIG1, LDLR, AKNA, SORT1, METTL14, TIPARP, IKZF3, VMP1, CDIPT, HELZ2, RPL27, PGP, MMADHC, F13A1, ANKMY2, GNB2, CNOT7, ZNF507, VPS39, SLC36A4, HMGCR, ZBP1, MT-ND3, KDM4A, MELK, DUSP6, B3GNT2, PTPN22, CLEC2D, TAF10, PDCD2, ZFY, CXCL11, TPT1, USP9Y, ASF1A, HSPA5, UTY, TIMM44, GIMAP7, NFKBIE, PARP15, XAF1, UBC, ATG16L2, ISG15, CXCR6, MGST1, ARHGAP15, TNFAIP6, SMU1, KIF13B, RNF187, GZMB, NT5C2, SELENON, MGAT4A, ZHX1, STX4, ADISSP, FADS1, TUBA1A, OGFOD1, HBB, DTHD1, MRPL16, IL17RB, GRINA, GPR34, ZNF22, MX1, CCR7, ENPP2, SLC25A19, RAB8B, VRK3, LAP3, DTNA, RABGAP1L, TTC39C, RTP4, CES1, PMP22, ZBTB35, CDC42BPA, RPS24, BPIFB1, DDX6, CCL5, NT5C3A, CD24, DNAJC7, CXCL13, SC5D, SLC40A1, UBA3, EIF5, IL6ST, STAP1, IDI1, CD44, RPL9, HMGCS1, SEC11A, BIN1, TCF12, CHDH, PDIA3, CD180, APEX1, IL2RB, JUND, TP53I3, MTMR11, GABARAPL2, SECTM1, MTCH1, HMBOX1, TRIR, SPOCD1, ZC3H14, PARN, GNB5, CAPZA1, CHD6, MPDU1, ITGAM, CCDC141, ACAT2, KLRG1, MEF2C, TNFSF10, USPL1, ARPC4, ANAPC15, SQLE, GINS2, GPKOW, DHRS7B, PHACTR4, SRSF9, RHOBTB1, IFIT1, IFIT3, JAKMIP1, TFF3, FLT1, NCALD, MCFD2, IFI16, STAMBPL1, RPL34, DNM1L, MT-ATP6, SP3, CD27, RFC2, MCCC1, SNX1, LILRB5, ARHGEF2, CD80, COG2, ETS1, SH3BP5, PUS7L, LDHB, MYNN, DDX3Y, FGR, HCAR3, STMN1, FMN1, PRAM1, CD8B, AHI1, MARCHF8, SLPI, ASCC2, TINF2, VWA8, MT1G, KLRC1, GTF2H1, CPA3, CEP63, CNTLN, ISG20, CLC, ZMYM1, BARD1, ITM2C, RPS4Y1, FKBP3, OGFR, EXOC7, ANP32B, MMP12, NRBP1, HNRNPUL2, NELL2, PPIG, DYRK4, CNOT6L, ITM2A, IFIH1
Column: Table5.xlsx-monocytes_macrophages_DESeq2-Unnamed_4

Genes (417): LAPTM5, PSMA1, MMADHC, SYNE2, SYAP1, ARHGAP45, MOSPD2, CYB5R1, SLC16A10, FFAR2, SLPI, NNMT, DAPP1, BIN1, CCL4, NGDN, LILRB3, SELENOP, SUMF2, CIAO1, FYN, REEP5, CD28, RBMS2, XPR1, CD300E, MRPL40, RPL36, TMPO, IER3, IFTAP, CLEC4D, PPP1R18, LPCAT1, PRKCE, GLDN, TCEAL1, ETS2, DDIT4, SYNJ1, CA5B, JARID2, NUDT5, DYNLT3, UTY, IFT43, PPDPF, SLC35E1, ISG20, NR1D2, CREM, RPS15, ATG16L1, TNIP1, ACSL1, CDKN2D, FCN1, TMEM9B, CLASP1, ERC1, PPCDC, NCF4, DCTPP1, CCDC66, CD27, STS, UTP14A, IRAK3, GNPTG, OTUD4, NSMCE1, STAT3, ITPRID2, SERPINB9, PDE4D, ILK, AFF1, B3GNT2, SDHD, E2F3, ZNF267, HTATIP2, H1-3, ZNF322, PPP1R16B, HELB, MRPL24, TNFRSF14, SORD, GNLY, CEP164, RNF145, PITRM1, KATNBL1, PPP1R15A, DTHD1, PGK1, PSMD4, PPCS, SUMF1, CXADR, SERPINH1, ARL5B, CCDC117, PPP6R3, ABLIM1, CXCL8, ALG14, GZMK, B3GALNT1, STK17B, SMCHD1, GPR183, MYLIP, CCL3L3, ERMARD, G0S2, YJU2B, MRPL35, PTPMT1, DUSP11, SH3PXD2B, TMEM39A, APOBEC3A, AGTPBP1, IL1R2, ABCD2, SLC25A37, GTSF1, KLHDC2, IER3IP1, DCTN6, RALGDS, H2AC20, AGPAT3, RPL18, LMNB1, GLYR1, LRCH1, WASHC3, TMX1, TOX, PRDX3, CSNK1D, CXorf38, SLC20A1, ICAM1, CTSH, TMEM154, FUS, EIF4E3, ZMAT5, CERS2, APP, CA2, THYN1, SELL, SNTB1, KIF23, HSD11B1, AFF4, ACP1, SYTL2, SNAPIN, YPEL2, GATAD2A, MTHFD2L, LCP2, PTGER2, HAT1, VCAN, CPVL, CAPRIN1, SLC39A8, RORA, FPR2, RWDD2B, SMG1, HLA-DMB, CEP83, PON2, CLEC4E, MTIF3, PNRC1, PPP6R2, KLRD1, YEATS4, PLIN2, MRPL36, ACVR1B, SMUG1, GCHFR, DBF4, FPR1, CAMP, KLF9, FRYL, MZB1, SIGLEC10, NTAN1, CST7, UHRF2, CEMIP2, HMGB2, ITK, ACAP1, N4BP1, ITGA4, RPL35A, CD48, H1-4, RPS4Y1, LSM4, PEBP1, CHIT1, PRKCB, ADAM8, ABAT, NFKBIA, KDM7A, S100A8, ST8SIA4, PSMA7, TLR2, WDR45B, DOCK5, SMAP2, IDO1, RNF213, UBE2L3, PEPD, HIF1A, NIT2, HSP90AB1, CCRL2, KLF6, SPOCK2, TMEM71, DST, CYB561D2, CLIC5, CDC42BPA, GNG2, SERPINI1, UBA3, PRKCQ, IFITM2, GEMIN5, NAA60, H1-2, OSBPL2, SUCO, CRIM1, MSANTD3, KDM6B, SEC62, NAMPT, SLC35A1, DOP1B, CD8A, CCR7, ADAM19, ACOT4, PDHB, DNAJA1, SAMSN1, TNFAIP6, ESD, IL1B, CCPG1, AIG1, HIGD1A, UROD, LYPLAL1, ARSD, NBPF19, STAT4, FAHD2A, CDKN1B, C14orf119, TSEN34, CXCR4, ZNF281, SOD2, TNIP3, PIM3, DDX3Y, HNRNPUL1, MSMB, PI3, UIMC1, CAP1, CDC40, DEGS1, SAT1, ARL6IP5, MXD1, SCCPDH, POLR1D, DNAJB1, ATP13A3, POU2F2, TET2, SAFB, SNRNP70, CBR3, TFF3, RPL38, DPCD, TRIB1, C1QBP, TMED9, BLVRA, KLRC1, CTLA4, IL2RA, RNF38, ATXN7, SAMD3, FCGR3B, SPTBN1, ZNF445, ZNF32, RPN2, IFITM1, PTGS2, H2AC6, UBE2D1, CCL3, PPFIBP1, SDC4, CCL4L2, CCDC170, UBAP2L, ITM2C, PHF11, SLC35E2B, CDC14A, RGS2, SLC41A2, ANXA2, CSGALNACT2, TNFRSF1B, DTX3L, SLAMF1, PPA2, RMDN2, FGL2, ETFA, SUCLG1, XRRA1, FAM162A, RIPOR2, RNF144B, NCOA5, TPMT, PLEKHA7, FKBP5, CFLAR, HCAR3, GATC, NCOA2, EIF1AY, IL18R1, ZRSR2, ZNG1A, FAHD1, NINJ1, TMEM120A, MMP12, MAP4K4, TMEM205, JKAMP, EMC3, NCBP2AS2, CXCL1, EMB, JCHAIN, DYRK2, BPIFB1, PIM1, MDH1, ZFY, HIVEP2, BCL6, CWC27, LIMK2, CCL20, CHD9, RASA2, HIVEP1, CAVIN3, WTAP, TMEM147, PUM2, AGA, ELF1, RPL18A, GK, TIPE2, PIAS2, DLG3, USP9Y, RNF5, BIRC3, CRYL1, TBC1D14, TNFAIP3, WWOX, CFAP298, ZBTB21, SRP9, SLC37A1, ARID5B, TMEM181, CBLB, NLRC3
Column: Table5.xlsx-monocytes_macrophages_DESeq2-Unnamed_8

Genes (364): TRIM25, NDUFAB1, SEPTIN11, ARL13B, NEIL2, ZFY, BICD2, LMNB1, PUF60, SLAMF8, ARHGAP45, PICALM, YWHAB, NDUFB5, SUCLG1, RHOC, SKA2, DNPH1, ARID5B, LTB, RTN1, RNASE6, NINJ1, TBC1D5, EIF1AX, DNAJA2, CSF3R, SLC12A6, C1orf122, SEC61B, TRPM7, TMEM245, LAMTOR2, PSENEN, AGGF1, SMC2, GPM6A, SSBP3, ID2, PSMB1, DLD, UTY, TMC6, GPAT4, CD27, POLR1E, PHF3, PAFAH2, PRR5L, BACE1, TPD52, NBR1, TSEN54, KIF5B, ICAM1, SNX16, POLR2H, DCAF7, MAP1LC3B, CEP152, CHI3L1, CCL3, PDZD11, WDR1, ZNF677, KLHDC10, REST, AMD1, MARCKS, NDUFA13, APOBEC3A, KDM7A, PTPN12, ADAMDEC1, UBE2K, FER, ISG20, SMIM29, RBBP6, CBR3, GADD45B, ECPAS, SELL, REXO4, SLAMF7, HUWE1, SERPINB9, PFN1, SGK1, DHX15, HK2, TFDP2, CXADR, MCRIP1, SMNDC1, DUSP2, NDUFA12, RGPD8, TLK2, ESRRA, SHOC2, DENND11, FDFT1, MAX, ZNF254, ZBTB11, MT-ND6, P4HA1, USP40, GPA33, UBR3, FRMD4A, SLC40A1, DYNC1I2, PECAM1, LAMB1, MFSD6, CEP170, ATL3, HBA2, H4C3, SIK2, PKN2, EIF4EBP1, TAGAP, LGMN, S100A8, CIMAP1B, ENPP2, ALDH3A2, MEGF9, ZNRD2, DDT, RPL36, SEPTIN10, ARLN, LIMA1, HAGHL, POLD2, USP25, CPSF7, RGL4, TXNIP, NRP1, XRRA1, PMFBP1, AIF1, PDK4, GEN1, NAA38, SMPDL3A, SPAG1, HSBP1, PRKCB, RGL1, DUSP3, WLS, LONRF3, CEP44, PPP2R5A, RNFT1, TFF3, CTSK, BRWD1, HSPE1, ATRX, TIGD2, SLC20A1, PMAIP1, CERS6, CPED1, BAZ1B, MPZL1, CCL13, ATOX1, UQCRC1, HIPK2, NDUFB2, CYB561D2, RARRES1, ROCK1, HBB, BCL2L2, CENPK, SNRPA1, PKD2, RUNDC1, GOLGB1, PDE3B, LAMTOR4, HIF1A, ZNF426, ANXA6, DHX40, TIMM13, ACO1, BLOC1S1, RPS4Y1, NCKAP1L, WDFY3, GCN1, DCP2, STAM, ADCY7, SEC61G, DNAJB12, RXRA, RPL12, SLPI, SARNP, CYBA, SPG11, CCL3L3, P2RY1, MTHFD2, SOS2, PPP2R3A, IFI27L2, RNF214, GZMB, CLEC2B, AAK1, POLR1H, GATAD1, TOP1, CES1, ZC2HC1A, GPR108, TSPYL2, BLM, TRHDE, ANO5, FOLR2, TRIM14, EPB41L4A, SLC47A1, AMOTL1, USP9Y, ATP7A, FYN, PLAAT4, EIF1AY, CBL, IFITM2, PHIP, RNF167, BAZ2B, VAMP5, SIPA1L1, SMC3, AKR1C1, CD93, UBC, SEM1, TGS1, IGFLR1, FLII, ATIC, MRPS10, PI3, PSME4, CALHM6, SECISBP2L, IFITM1, SAP30L, GRK3, PNKD, NUDT1, RNF168, GPR183, AGL, MPZL2, CUL5, HECTD1, MTM1, SSR2, MAML2, EI24, ACOT2, ZNF589, DST, ATP5PB, CCL4L2, CXCL8, JCHAIN, GPRIN3, KCNE3, TRIO, ARFGEF2, CCDC167, MAN2A2, LGALS1, DENR, PTGER2, CHIT1, DIXDC1, ELOC, DCAF5, MIX23, ATP5PO, SELENOP, NBEAL1, NET1, AMIGO2, CREM, SMC1A, DDX18, ZNF382, SLAMF6, STS, ATP5F1D, HCST, RO60, CLCN4, LGALS2, ZNF106, CCDC152, SOCS3, NUCLEOLIN, C8B, ATP11B, BRD7, CXCL1, F13A1, CERT1, ZNF528, RHOBTB2, IWS1, EIF3A, PLEKHO1, TMEM63A, YY1, NIPA1, TLR2, IL1R2, MAPK14, PPM1N, TLCD2, CAMSAP2, TCF7L2, DOCK11, ZNF605, PLA2G7, FMC1, GNAQ, RRP7A, EVI5, COXFA4L3, LUZP1, PRCP, PLIN2, FCER1G, RAB20, PSMB9, SINHCAF, PTCD2, FGL2, IER3IP1, DDX3Y, CTBP2, CCDC88A, VCF2, TANC2, CD300A
Column: Table5.xlsx-monocytes_macrophages_DESeq2-Unnamed_12

Genes (531): PLA2G7, RGS1, FABP3, MGAT3, AREG, CLEC2D, HNRNPA3, RASGRP3, TMEM91, PET100, RTL8C, KIF3A, ATP6AP1, TMEM9, SERPINB9, CLIC5, GPR183, RESF1, BHLHE41, FYN, BCL11B, PDE7A, SIGLEC9, RAB35, CXCR6, BLOC1S4, FHAD1, CCL5, EMB, CISH, PDIA6, THEMIS, CCDC82, RFTN1, NDUFB6, LBH, GPATCH11, TRERF1, CST7, LLPH, CTBP2, PNPLA8, ADISSP, SIGLEC10, TNFRSF9, MYL12A, CD3E, ELAC2, TYMP, HSD11B1, CCL20, CATSPER1, AGO1, AAMDC, FAM162A, LRRK2, CD200R1, CD48, COLGALT1, ELOF1, F13A1, PEX19, MS4A1, HIF1A, RAB8B, TRIB2, RWDD3, PYHIN1, PIK3R1, RBM39, PRRG1, SKAP1, ALCAM, ATP5PF, NRAS, VGLL3, NGLY1, P2RY10, UQCR10, CXCL10, ECT2, BATF, VMO1, NT5C3B, HMGN3, IP6K2, MGST3, KLHDC8B, SH2D1A, PSMG4, SLAMF1, STX10, WWP1, DSE, TRIM52, MRPL24, VPS26B, ULK2, TRIM56, LAMTOR5, PSMG1, PTPMT1, YTHDC2, ZC3H14, SLC16A1, ITM2A, GLMP, POLD4, NCOA3, COPB1, UBD, VPS35, NLN, GIMAP4, RETN, C10orf88, HSPA5, PRDM1, CUL1, CCL8, SLC75A1, CCDC85B, PHF19, SLC40A1, TRIM24, DDX60L, NFATC2, GTF2H1, CCL4, EIF1AY, IFRD1, CEP44, DNAJB11, KLHL5, PLEK, FH, NDUFB9, DPM3, IRAG2, COMMD6, NT5C2, TRAT1, FCER1G, PFDN2, PRKCE, LRP1, TANC2, RPS4Y1, SLAMF8, CKS1B, CAMTA1, STK26, SLC66A2, NAA60, FILIP1L, SPINT2, CREG1, SLC38A1, RNF144B, TAX1BP1, MCRS1, GBP5, TNNI2, RAB4B, TM2D1, NR4A2, KAT8, CHMP3, SIDT2, CLPX, NR1H3, PPP1R12C, LPCAT2, BHLHE40, THEM6, SLFN13, NDUFA5, LCP2, PTPN7, C1GALT1, DTNA, CLEC7A, HSPA8, CTLA4, BASP1, TRAF5, RNF141, PSTPIP2, ARPC1A, DUSP4, LILRB5, IL2RG, CYREN, CFAP68, ITGB7, TRAF3, TP53I13, LGMN, CYRIB, C1orf21, AGFG1, TNFAIP6, SIRAL1, CMKLR1, ZNF626, GZMB, SEM1, CRTAM, RASSF2, ZNF224, TBCB, TCP1, SRSF3, GFM2, USP9Y, ATP8B4, DPP4, TMEM230, UNC119, MS4A6A, SLC46A1, SMIM7, USF1, EPB41, LSM4, EIF4G2, PFKFB3, PPP3CA, NANP, COX8A, ZNF273, POP5, ARMH1, SYNE2, NDUFA1, MEF2C, PRNP, P2RY14, TIFA, SOD2, ATP5MK, CCDC125, ENPP2, CFDP1, TLR7, GZMK, ID2, CMTM3, KLF6, ZFP36L1, DYNLL1, LAT2, METRNL, CD52, TSPAN17, GMPR2, LYAR, COX17, COPG2, PIN1, TSPAN3, CCDC77, AGRP, MYO6, GNG2, CMC2, TNFAIP8, CSGALNACT1, PHACTR4, BRMS1, UTY, PRR13, COPS6, ATF3, ABCA1, C12orf75, ATXN7, CCR2, SGK1, CAMK4, CLEC10A, C3orf62, STX17, MLLT3, ZNG1E, PILRA, BKGD, GIMAP8, HLA-DRB5, ME2, IDO1, ACTR2, SLC41A2, FOS, TDO2, SLC11A2, PRAM1, PPP1R16B, TET2, PALB2, RAB42, ARHGEF2, PGP, AUP1, PRDX5, ZNF184, CDIPT, BLNK, SLAMF6, ARHGAP25, CDC42SE2, AOAH, IDH2, BTG2, TSC22D3, MICOS10, NAAA, ANKRD22, ATR, SLAMF7, SFT2D1, UQCC2, PTPRE, ADA, PIP4K2B, YEATS4, GNAI3, GPBP1L1, ICAM1, CD2, SUMO3, ABHD11, USE1, ERAP2, HAGH, ADAM19, CXCL11, IQSEC2, BACE1, HPCAL1, DNAJC21, IFFO1, SLC4A7, DOCK10, MAFB, ANP32B, ABAT, KSR1, ANKFY1, C1orf54, RBM8A, ELOC, DGKE, GBP1, LILRB2, BBLN, ZNF507, ATP6V0B, ERGIC1, APOBEC3G, TPSAB1, TTC8, ZFP36, ARL4C, ARHGAP6, TNFRSF10B, DUS1L, ITPA, CD8B, AFF1, SPOCK2, RAB4A, FBXW7, TNFRSF1B, MOB1A, ADD3, ZGRF1, CD3G, PEA15, ACAP1, ITGA4, PTCRA, ZFY, HDIP1, PDCD4, MPEG1, GADD45B, SLC1A3, PTK2B, TOX, NMB, PRKCQ, DPH5, ATF5, RGL1, ACADS, IFNG, FMC1, TNFAIP3, PLXNC1, LTN1, ASCC3, RAB39A, MTMR11, TZMP1, PNRC1, CHMP4A, CA5B, PDE4B, WASHC3, NPL, GIMAP7, BIRC3, ATP11A, ARL11, KPNA2, TMEM14C, NUDT5, MAP7D1, TCEAL1, ATG16L2, INPP4B, ATP5MC1, UBAP2L, EFCAB11, RASGRP1, NEDD1, CD81, IRAK3, DHX8, LARP4B, RB1, HIGD1A, KRR1, HCST, SLC4A8, ZNF267, PSAP, TMEM59, CAPN7, CD9, RAPH1, ALOX5AP, RGS2, GINM1, COG2, H1-2, TCP11L1, STAT1, CLU, APOBR, YTHDF3, SRPK2, CRK, PIGK, IL32, RNF19A, DDX3Y, MARCKS, NCBP2, MCCC2, CXCL9, IKZF3, ACBD5, HMGA1, SYS1, TMEM219, LAMTOR2, H1-4, H1-5, MALSU1, DRAM1, F2R, CD96, SLC39A8, TWF1, ATP5ME, LSM6, PPFIBP1, CMC1, RASAL3, FKBP2, STK17A, PEBP1, EVI2A, PTGS2, ZMAT2, CBX3, WDHD1, ANXA6, VPS35L, TRAF3IP3, HINT2, C1orf174, TRPC4AP, TMEM243, CLTC, LDHB, IL1RAP, MRPL48, CASP9, BATF3, CCL2, BCCIP, TMA7, FKBP14, CD28, ARL5B, GZMA, LSM3, H2AC20, C1orf35, TAGAP, PMAIP1, FGFR1OP2, MCUB, DNAJC11, BLCAP, CCL3, CD84, ZFAND5, LEPROTL1, NDUFB2, GPX4, CARD16, HADH, HLA-B, OSM, RNF5, ZNF92, UBC
Column: Table5.xlsx-monocytes_macrophages_DESeq2-Unnamed_16

Genes (394): NCBP2AS2, USF1, FBXL15, HES2, PSMB6, XPO1, IFIH1, PA2G4, POU2F1, POLR2J, ERG28, FCGR3B, ST3GAL6, UQCRH, ELOB, NDUFA2, PYCARD, ZNFX1, NPC2, XRN1, CEBPA, PER3, RPS18, TXNDC15, MICOS10, TSC22D1, RBM10, EXO5, EIF1AX, ITGAE, MAP2K2, BUB1B, RIGI, SC5D, TXLNG, ZSCAN26, ANKRD36B, TNFSF10, MPC2, LAPTM5, ZNHIT3, ANAPC15, SUCNR1, SERPINI1, RPL18, LSM5, HIGD2A, DLGAP5, UBE2C, MMUT, MRPL23, FNDC3A, RAB20, SNAPIN, ITGA6, ADO, GIMAP6, HADHB, CKS2, NMI, RPS4Y1, ZCRB1, DDX41, RPLP2, SUMF1, MIF, LAMTOR4, LSM4, CYP51A1, RACK1, NEXN, SIGLEC9, CISH, SKP1, HELZ2, NDUFAF8, ZBTB37, DCTD, RHOBTB2, G6PD, BAD, TNNI2, PHACTR4, GGH, XAF1, NCOA2, DERL2, VCAN, ZFX, RPL31, MDH1, MAFF, ATPSCKMT, TMBIM6, MRPL36, IDNK, HACD4, MECP2, CD9, GPAA1, SMC1A, ZFAND2B, COA3, MRPL55, RPL10, MXD1, HDDC2, CISD3, TCF12, SKIC8, SPC25, OST4, EBP, PLSCR1, GTF3A, CFAP68, USP9Y, ADISSP, ADAM8, COLGALT1, IL6ST, RPS6KA1, EMG1, HMGCS1, UBB, TTN, PCBD1, AP1S1, MEGF9, CSF1, HMGCR, RICTOR, JTB, CSTB, SEC14L1, P4HA1, PLA2G15, SEMA4D, COX6B1, RPS5, SPG7, GCHFR, MICOS13, INSIG1, NDUFA7, VMP1, SELENOF, HPS1, ECI2, FDPS, VKORC1, TPD52L1, MSMO1, IFITM3, SERTAD1, BTF3, RNF213, EIF2AK2, MRPS10, TNS3, TMED3, ITPR1, CD151, GNAS, PRPSAP1, SIPA1L1, PRXL2A, TMEM147, ZNF24, CD52, NEDD8, PGP, PSMD8, FCER1G, HSD17B8, OAZ1, ZNF566, RPS19BP1, ZFYVE21, PDZD11, CRYBG1, PIK3CG, GUK1, IFT22, ATP5PO, SPOP, MX2, CMPK2, TIMM17B, CYBA, NDUFA12, VCF2, TNF, PDE4B, FUOM, SLC15A3, ZNF600, NADK, PML, ZNF780A, EMC6, UFC1, CXCL1, RPS14, CHMP2A, STS, IVNS1ABP, ADAR, TRAPPC6A, OAS2, RPP30, CALHM6, S100A4, FFAR2, CCL24, RDH11, FADS2, HDDC3, ENPP2, SMCHD1, SESN1, RHOU, H2AZ1, MRPL28, GSDME, SAMD9, PDS5A, MIEN1, G0S2, POLR2G, ARFGEF2, GGA1, COL8A2, CMAS, EIF1AY, CD80, COMTD1, ZC3HAV1, BBLN, MTMR11, UQCRC1, KPTN, CYP1B1, CYCS, TIMM50, FTL, PPCDC, NIT2, ISCU, SQLE, AGTPBP1, LAP3, RALY, UBN1, EIF4EBP1, NDUFAF3, FBXO34, GK, WWTR1, MVD, CDKN3, HNRNPA3, HCFC1R1, MZT2B, AP1G2, NDUFB11, PSMB1, DDX3Y, LMAN1, SMNDC1, POP4, IFI44L, TIA1, WDR83OS, USP22, ISG20, MMAB, UTY, SIVA1, FLOT1, P2RX4, ACAT2, SELENON, COX17, GLG1, SLFN12, CREM, HMGN3, INTS8, RAB8B, TCF25, ATR, ZFY, MBNL1, PIGH, CEMIP2, RSAD2, IL2RA, ABL2, CZIB, LGALS3, SSR4, COPS9, PRDX5, ATP23, PCMTD2, TLK2, COMMD7, KLRB1, ARSD, REST, SDC3, TSPO, COMMD1, CST3, ID2, SRFBP1, MRPL34, ATP5PF, MYL12B, NBN, CCL2, F13A1, ID3, EMC3, TBC1D5, ITGB3BP, TUSC2, IFITM2, LGALS1, SIRAL1, MAST4, JKAMP, GSTP1, MYL6, IDI1, NDUFA3, RPL23A, SRSF9, ARHGEF7, AP2S1, MRPL20, ARL6IP4, SURF1, SLC5A3, SPTSSA, DYNLL1, ATP5MC1, RPL18A, STEAP4, DYRK4, SMDT1, CXCL8, S100A13, STK3, FGFR1, ZBTB1, DEGS1, SEPTIN6, METTL9, C1orf122, ITPA, VPS50, SEM1, GPX1, ME3, C9orf72, MRPL11, GNG11, SMC3, DEMA1, PFDN5, EPS15, NDUFV3, DCSTAMP, GFUS, NDUFA11, HENMT1, SMIM7, CIB1, PPP1R3B, ATP6V0B, MZT2A, LY86, KRTCAP2, PSENEN, RBM22, UBD, BRI3, TMF1, ATP5PD, UBA52, COX14, IRAK4
Column: Table5.xlsx-monocytes_macrophages_DESeq2-Unnamed_20

Genes (169): C21orf91, FBP1, RPIA, TLR2, NOL8, MR1, CASP1, SNX2, ECHDC1, RGCC, HLA-E, NINJ1, CREBRF, POR, SNUPN, TNFAIP2, ZNF654, TNIP1, HADHB, ACIN1, H1-3, H3-3A, DST, MRC1, BCL2A1, SP140, RILPL2, EDEM1, LITAF, GTF2A1, RAB10, SMARCC1, IRF1, LTAP1, IFIT2, S100A4, LTA4H, GSTO1, SMIM14, DENR, UXT, CCDC117, XAF1, RETN, DECR1, MXD1, ZNF292, FN1, GBP2, PHACTR1, IFIT5, HLA-A, GBP4, SCP2, ACSL1, CD48, FPR1, ALDH2, OLR1, CCL4, IRF7, NRIP1, SLC1A3, ZCCHC8, PRKRIP1, PLEK, ZC3H7A, STK17A, TNFSF8, NADK, ZNF438, PPP1R15A, EGR1, NSD3, ABLIM1, ELOB, APOC1, EFHD2, DCAF12, PTPMT1, HHEX, GALM, PI3, ACTG1, FNBP1, STAT1, PSMB8, RAB27A, VCPIP1, TAP1, ANXA2, CD274, VSIG4, OSTM1, SERPINB9, TRIM38, KAT6A, GPR65, CPVL, S100A6, CD9, SQSTM1, SOD2, GPX4, PEBP1, HMGB2, COXFA4L3, ANXA6, TFEC, SLPI, VPS37A, PAG1, CASP4, PHF20, OAZ1, FOS, IKZF3, TXNIP, TAGAP, ANKRD44, GZMK, B2M, SEL1L3, TNFAIP6, CCL3, MED28, IFITM3, CNOT1, NBN, NFKBIE, HLA-B, HNRNPA1, UVRAG, COPS9, GNAQ, SEPTIN6, TTN, ATP2B1, ALG14, PLSCR1, C1QB, PARP14, MS4A7, ABCG1, LYN, TBK1, SGTB, PSME3IP1, NARS1, MT2A, DDX3X, PPP1R12A, ATP5MK, C1orf162, TCEAL4, PRKAR2A, PSMA5, CLEC4D, LRG1, CD52, GBP1, CCDC50, DDIT3, MGST3, SLAMF7, TMPO, ANXA1, WAC, TNFAIP3
Column: Table5.xlsx-neutrophils_DESeq2-SS

Genes (152): SPATS2L, UBE2L3, CD48, RPL34, GALNT1, DDIT3, PSMC6, GOLGA7, MT-ND2, HNRNPA2B1, SLPI, APOL6, MRPS10, EIF5, TMED5, IFIT1, STARD3NL, PTP4A1, AKR1C3, MDH1, XRN2, CDK19, RETN, CYBB, UPF2, CAPRIN1, ENSA, MX1, YWHAE, CALM1, MIA3, ARF3, IFT25, MFSD1, PHACTR1, GOLIM4, ABI1, AUP1, BLZF1, TAP1, DDOST, PLGRKT, RBMX, ID2, TGFBI, PFDN2, CAP1, SETX, GPCPD1, HNRNPA3, ZBTB38, TRA2B, TRIP11, HSPA8, FCGR3A, IFI27, ZNF706, DBNL, FLVCR2, GPM6A, RIOK1, CCT5, PRDX4, HAUS2, GBP5, LIMA1, CD36, NABP1, TKT, CES1, ADPGK, PAXBP1, MYCBP2, VPS35, LARP4B, KEAP1, CXCR4, FOLR3, CCL2, LAP3, EIF1B, LAPTM4A, PNPT1, PDIA3, EIF2AK2, KATNBL1, ZBED1, GZMA, HLA-DMB, APOBEC3C, BPTF, SLC31A1, CAMP, PLPBP, ATF7IP, CNIH4, HNRNPD, RPN1, S100A9, DYNLT1, RGS2, ZNF331, DNAJC10, CCDC88A, NUCB1, UBE3A, SAMD9L, YIPF6, COMMD7, MTCH2, ERCC6L2, TRIO, TFRC, PLD3, BEX4, VTA1, ZCRB1, LRRK2, STX10, SRP72, CXCL10, ORMDL2, PKM, SGK3, S100A8, IQGAP2, RANBP6, TCEAL4, PPFIA1, TNFSF10, ATF3, ARHGAP26, APOBEC3A, SLC25A24, SPG21, HLA-DMA, GLRX2, SERPING1, DYNC1I2, SEM1, DOK2, CXCL3, VCAN, HTATIP2, CXCL8, TRIM14, HCST, COPZ1, TPM1, ACOT13, IFI6, CCT8
Column: Table5.xlsx-neutrophils_DESeq2-DM

Genes (78): NUCKS1, IL1B, DAPP1, NFKBIA, MAP4K4, IFIT5, TMEM230, ERBIN, CLEC4E, NAA20, NCALD, RAC2, TMEM219, OSER1, DEMA1, VDAC1, CIRSR, PLEKHB2, SORL1, AP2A2, RALB, UBE2R2, TXNRD1, TNFAIP3, BTN3A2, BASP1, AFTPH, CSNK1A1, STK17B, CIAO1, RPL7, TNFSF14, CAMK1D, SMIM30, PPP1R15A, PTPN11, ARCN1, SPCS1, H4C3, NDUFB10, EMC4, C1orf162, TAP1, ACADM, FGL2, TNFAIP2, SMAP2, GBP2, SELL, CYTIP, PPP1R15B, DNTTIP2, SYNE2, CPD, RNF213, TMEM179B, RNH1, RBBP6, EPB41, USP9X, CLIP4, KATNBL1, RMND1, S100A12, G0S2, PA2G4, E2F3, VSIG4, GRSF1, DDX60, RPS4Y1, OASL, MS4A6A, IRF1, TKT, AMIGO2, ARHGAP31, ATP1A1
Column: Table5.xlsx-neutrophils_DESeq2-RA

Genes (120): KATNBL1, DST, SUCLG1, DNASE2, BLCAP, G0S2, FGFR1OP2, SUMO2, SYNCRIP, RBIS, MAFB, GNAQ, NDUFA11, MAPKAPK2, LYZ, PSMB9, CCDC50, NGDN, RPL22, ST13, SERPINB1, PPARG, TXNIP, HLA-DRB5, EEF1A1, CEP170, XRN2, IGSF6, UBE2A, GRIPAP1, PSPC1, RPS11, S100A9, APLP2, RAN, CXCL10, DCAF7, POLR1F, GALNT1, GART, ACTR10, SUMO1, ACAP2, RAD17, SMU1, PABPC1, TGFBI, CPM, DERL2, DENND2D, SSR3, FABP4, NCKAP1L, MSMO1, REEP3, CSTA, RAD23A, YBX1, CKAP5, DLD, HSPA8, CAPRIN1, PDIA3, TDG, LIMA1, TUBA1B, NAMPT, TOMM20, SNX3, ALCAM, EIF5B, FOLR3, SORT1, TCEAL4, SRSF4, OTUD6B, CCDC88A, AGPS, FOXN2, DNAJC7, JAML, CTBS, CLEC2B, PLGRKT, CCL4, DDX21, SLPI, HIGD2A, PHTF2, VAT1, STMP1, FXR1, BTF3L4, ARHGAP17, TENT5A, NUCKS1, OXR1, NDUFA9, SLC25A24, S100A8, ALDH2, FCER1G, CES1, PRPF38B, LAMTOR2, PSMD2, ACO1, PHF3, B2M, TSC22D3, GPATCH11, LAPTM5, ISG20, EPRS1, CFL1, PTPN11, STMN1, MRFAP1, HNMT, PLIN2
Column: Table5.xlsx-neutrophils_DESeq2-SSc

Genes (91): CRNKL1, SMARCC1, ST3GAL5, RETN, TRAM1, PTCD3, MRPL40, FUNDC2, MATR3, VPS8, SAMD9L, MED4, FRMD4B, LRRK2, OGFOD1, KTN1, ALOX5, DPYSL2, TKT, CD52, MARCHF6, EEF2, VRK2, NEDD1, HLA-DRB5, HSPA1A, HIPK3, DNAJB6, RCC2, RPS27A, MRPL1, COXFA4, COPS2, S100A10, TNFSF10, LRRC57, HMGB1, RPLP0, CDC5L, PRPF6, MDH1, CCDC88A, ATP5MK, IFI16, EIF5B, NOP56, LTA4H, NANS, MGST3, HNRNPC, TTC39B, CRIP1, SERF2, PDE4B, TPM3, VPS35, TSPO, TES, VSIG4, CD163, GZMA, HNRNPH1, GIMAP2, NUP214, CAPG, PPCS, FBXO6, SUMF2, UBE2E2, UQCRC1, HEATR5A, FFAR4, MRC1, IFIT1, SAMD9, SUPT16H, GCC2, ERAP2, FBP1, TAOK1, NDUFB7, SIGLEC1, NDUFB3, NDUFB6, STK17B, COX5B, CPEB4, SWAP70, RGS2, PNP, ATP5PO
Column: Table5.xlsx-neutrophils_DESeq2-AAV

Genes (170): STK4, SLFN5, S100A4, MNDA, KCTD12, CCDC88A, CD52, FBP1, TLE4, RC3H1, TNFSF8, NDUFA5, MXD1, GAA, ATP2C1, ALCAM, TAGAP, H2AC6, FN1, IKZF3, UBXN2A, CYBB, RHOH, ASH1L, CFD, BUB3, SPRED1, DAB2, TMEM14B, LCP2, SQSTM1, PIAS1, RAD21, UBE2B, C1QA, NT5C3A, ADAM10, ZNF706, HLA-DRB1, RGS2, ENPP4, LTA4H, IL1B, CD300A, BCL2, RGS1, ATP6V1C1, NDUFB7, MYL6, PFDN5, MGST3, MCL1, CCNK, ARRDC3, ATP13A3, ANXA6, ZNF438, OSER1, TNFSF14, HNMT, GNG10, LMO4, H2AC20, PCBP2, CORO1A, PPARG, HLA-A, LGALS1, TLR2, SHISA5, MGA, XRN1, CYTH1, STAT3, HLA-DRA, ARHGAP30, OAS2, SYNE2, CSTA, UQCR11, ATG3, GSN, WIPF1, TMBIM6, HNRNPK, RPS4Y1, GOLIM4, PIM1, AKIRIN1, OAZ1, DDX6, S100A12, TRAM1, ROMO1, RPS10, LITAF, GLO1, SORT1, STAT1, N4BP1, CCDC59, GPX1, GK, BLVRA, NANS, DHRS4, MARCKS, FAABTP, TNIP1, ANP32A, TFRC, BTG1, ACO1, LBH, EPC1, SUCO, RAB2A, FYB1, TKT, SAMSN1, NDUFB1, NUP50, BIRC3, S100A9, S100A8, NIFK, FBXO11, CLEC4E, PYCARD, RBM23, PELI1, ATP6V0B, SVIP, KMT2C, PHF21A, SEM1, G0S2, CDC42EP3, SLC31A1, GSTP1, NUMB, SNAP23, ZFP36L1, SERPING1, FTL, FKBP1A, HAUS2, CBR1, PPP1R12A, HNRNPH3, H3-3B, APOE, NABP1, CASP4, PRDX4, C1QB, MT-ND1, ELOVL5, SOAT1, UBR2, MDH1, OSTF1, KDM3A, MACROH2A1, CXCL5, ITGA4, MT-CO3, EZR, EFHD2, SDCBP
Column: Table5.xlsx-neutrophils_DESeq2-IIP

Paper: PMC11543407 (part 3 of 8)
